Paper: PMC6515640
Source: Rummagene, which extracts columns of genes from supplementary tables. Genes are given as human symbols even where the study used another organism, and not in the table's order.

Column: 12885_2019_5651_MOESM1_ESM.docx-0-Genes
Caption: (i.e. cardiorespiratory endurance, anaerobic, trainability, exercise hemodynamic, exercise intolerance and muscular strength) were targeted [3**1**]  Table S1. List of common candidate genes included in the study. Table S2. List of rare candidate genes included in the study. Table S3. Clinical characteristics of acute lymphoblastic leukemia survivors with a very low or very high cardiorespiratory fitness level. Table S4. Significant genetic associations between very low or very high cardiorespiratory fitness and common variants. Table S5. Significant genetic associations between cardiorespiratory fitness and rare variants. (DOCX 101 kb)
Genes (31): CYBA COX17 AKR1A1 ABCC4 FABP2 ATF4 ABCB8 CBR1 AMPD1 ADD1 EPHX1 EDN1 GABPB2 GNB3 CRTC1 CBR3 ABCB5 HLA-A AKR1C3 CETP CASR ABCC1 ERBB2 AGT ABCC3 APOE ENO3 COX15 BDKRB2 HFE GSTM1

Column: 12885_2019_5651_MOESM1_ESM.docx-1-Genes
Genes (30): NOS2 IGFBP1 PPARA SLC28A3 LRP5 VDR TTN TOP1MT HLA-A LEPR LMNA ULK1 NDUFS2 NCOA3 PPARG SLC22A16 NDUFA6 SIRT3 NDUFA10 NOS3 NDUFV3 NDUFA11 PFKM LTBP4 LIPC SGCG NDUFS3 PON1 PPARGC1A NQO1

Column: 12885_2019_5651_MOESM1_ESM.docx-2-Genes
Genes (6): ABCC2 ABCB1 ABCB8 ABCC1 ABCC3 ABCB5
